Gene lists read by software from the paper's tables and supplementary files (Rummagene). Names were converted to human gene symbols, whatever the organism studied; row order is not kept.

Genes (22): ATAD2B, CEP85L, FNBP1, GPER1, GRAP2, KAT6B, NLRC5, NSMCE2, PKM, PLA2G15, PLD3, PRKCA, RAB11FIP4, RASA3, RNF217, SETD7, SLC35E1, SRGAP1, TBC1D8, TCF7L2, THADA, ZSCAN25
Column: 13148_2021_1124_MOESM1_ESM.docx-0-Gene_symbol
Caption: changes. However, overlapping DNA methylation changes have been described for brain and leukocytes [20, 2**1**]  Additional file 1. Information on the location of the 37 CpG-sites with early PN-induced altered methylation, gene-related protein functions, and direction of change

Paper: PMC8314560
